Paper: PMC10266281
Gene lists read by software from the paper's tables and supplementary files (Rummagene). Names were converted to human gene symbols, whatever the organism studied; row order is not kept.

Column: Table_2.xlsx-DRGs-Gene_Symbol
Caption: datasets were provided in Table S1 . The details of DRGs were provided in **Table S2**  The details of the 14 DRGs, DEGs between DRG-based molecular clusters, and OS-DEGs  Click here for additional data file
Genes (14): ACTB ACTN4 CAPZB CD2AP DSTN FLNA FLNB INF2 IQGAP1 MYH10 MYH9 MYL6 PDLIM1 TLN1

Column: Table_2.xlsx-DEGs-Gene_Symbol
Genes (1590): AADAC ABAT ABCA10 ABCA12 ABCA6 ABCA9 ABCC3 ABCC5 ABI3BP ABO ACER2 ACOT9 ACOX1 ACOXL ACP6 ACSBG1 ACSM6 ACTA2 ACTB ACTC1 ACTG2 ACTN1 ACY3 ADA ADAM12 ADAM19 ADAMDEC1 ADAMTS12 ADAMTS14 ADAMTS15 ADAMTS16 ADAMTS2 ADAMTS4 ADAMTSL4 ADCY7 ADGRE1 ADGRE5 ADGRF1 ADH1C ADORA1 ADORA3 ADTRP AEBP1 AGR2 AHNAK2 AIF1 AIM2 AK4 AKR1C2 AKR1C3 ALDH1L1 ALDH1L2 ALDH3B2 ALDH5A1 ALOX15 ALOX5 ALOX5AP ALPP AMOTL1 AMY2B ANGPTL1 ANGPTL2 ANK1 ANKH ANKK1 ANKRD1 ANKRD18B ANKRD33B ANKRD65 ANOS1 ANPEP ANXA1 ANXA10 ANXA2 ANXA3 ANXA5 ANXA6 ANXA9 AOAH AOC2 AOX1 APCDD1L APLP1 APOA2 APOE APOH AQP3 AQP7 AQP9 AR AREG ARFGEF3 ARHGAP22 ARHGAP24 ARHGAP9 ARHGEF25 ARL4C ARSI ARSJ ASB2 ASIC1 ASPN ATF7IP2 ATOH8 ATP10B ATP1A4 ATP6V0A4 ATP8B1 AXL AZGP1 B3GALT5 B3GAT1 B4GALNT1 BAG2 BAMBI BARX2 BATF2 BATF3 BBOX1 BCAS1 BCAT1 BCAT2 BCHE BCL2A1 BEND5 BEND6 BEX2 BGN BHLHA15 BHLHE41 BHMT BICC1 BICDL2 BIN1 BIN2 BIRC3 BMAL2 BMP1 BMP2K BMP3 BMP5 BMP7 BNC1 BNC2 BNIPL BOC BPIFB1 BTBD16 BTG2 BTK C1QA C1QB C1QC C1QTNF1 C1R C1S C1orf162 C2 C2orf15 C2orf66 C3 C3AR1 C3orf80 C4A C4B C5AR1 C5orf46 C6orf141 C7 C8orf88 CA4 CAB39L CACNA1D CACNA1I CACNA2D1 CALB2 CALD1 CALHM5 CALHM6 CAMSAP3 CAPN13 CAPN5 CAPN8 CAPN9 CAPNS2 CAPS CASP1 CASP14 CASQ1 CASQ2 CATSPER2 CATSPERB CAV1 CAV2 CAVIN1 CAVIN3 CCDC160 CCDC183 CCDC188 CCDC198 CCDC60 CCDC71L CCDC8 CCDC80 CCDC88A CCER2 CCL11 CCL13 CCL15 CCL18 CCL19 CCL2 CCL20 CCL21 CCL24 CCL3 CCL3L3 CCL4 CCL4L2 CCL5 CCL7 CCL8 CCN1 CCN2 CCN4 CCN5 CCR1 CCR5 CCSER1 CD109 CD14 CD163 CD163L1 CD177 CD180 CD2 CD209 CD248 CD274 CD300A CD300C CD300E CD300LF CD37 CD38 CD3D CD3E CD3G CD4 CD44 CD48 CD52 CD53 CD6 CD69 CD7 CD70 CD74 CD80 CD82 CD84 CD86 CD8A CDA CDC25B CDH11 CDH13 CDH2 CDH23 CDH26 CDH3 CDK14 CDK6 CDKN2A CEACAM21 CEACAM7 CEBPA CECR2 CELF2 CERCAM CFAP20DC CFAP69 CFL2 CGAS CGB5 CGN CHI3L1 CHI3L2 CHP2 CHRDL1 CHRDL2 CHST11 CHST15 CHST3 CHST6 CHST8 CHSY3 CILP CLCA4 CLCF1 CLDN4 CLEC10A CLEC2B CLEC4E CLEC5A CLEC7A CLIC4 CLMP CMKLR1 CMKLR2 CNGA1 CNN1 CNTLN CNTN1 CNTN3 COL10A1 COL11A1 COL12A1 COL15A1 COL16A1 COL17A1 COL1A1 COL1A2 COL3A1 COL5A1 COL5A2 COL5A3 COL6A1 COL6A2 COL6A3 COL7A1 COL8A1 COL8A2 COL9A1 COLEC12 COLQ COMP COPZ2 CORO1A CORO1C CORO6 COXFA4L3 CPA3 CPA4 CPED1 CPVL CPXM1 CPXM2 CRACR2B CRB3 CREB3L1 CRH CRISP3 CRISPLD2 CRLF1 CROT CRTAC1 CRYAB CSDC2 CSF1 CSF1R CSF2 CSF2RA CSF2RB CSF3 CSPG4 CST2 CST4 CST6 CST7 CTHRC1 CTLA4 CTSE CTSG CTSK CTSL CTSV CTXND1 CXADR CXCL1 CXCL10 CXCL11 CXCL12 CXCL13 CXCL14 CXCL17 CXCL2 CXCL3 CXCL5 CXCL6 CXCL8 CXCL9 CXCR3 CYB5A CYBB CYBRD1 CYP1A1 CYP26B1 CYP2C18 CYP2C8 CYP2C9 CYP2D6 CYP2J2 CYP3A5 CYP4B1 CYP4F12 CYP4F22 CYP4F3 CYP4F8 CYP4Z1 CYS1 CYTH4 CYTIP DAB1 DACT1 DCBLD2 DCN DDR2 DDX60 DEGS1 DEGS2 DENND5B DEPDC7 DERL3 DES DGAT2 DHRS2 DIAPH3 DIO2 DKK4 DMRT2 DNAH1 DNAJB5 DOCK10 DOCK11 DOCK2 DOK2 DPP4 DPT DPYD DPYSL3 DQX1 DRD4 DSC2 DSC3 DSE DSG3 DTX1 DTX4 DUOX2 DUOXA2 DYSF EBLN2 ECM1 EDNRA EEF1A2 EFEMP1 EGR2 EGR3 EHD2 EHF EID3 EIF5A2 ELF3 ELF5 ELOVL3 ELOVL4 EMILIN1 EMP1 EMP3 EMX2 ENGASE ENOX1 ENTPD3 ENTREP2 EPGN EPHB2 EPHX3 EPN3 EPS8L3 EPSTI1 ERBB3 EREG ERICH5 ERN2 ERP27 ERVV-1 ESRP2 EVA1A EVC EVC2 EVI2A EVI2B EVPL EVX1 F13A1 F2R F2RL2 F3 FA2H FABP6 FADS6 FAM110C FAM174B FAM20A FAM20C FAM3B FAM3D FAM78A FAP FAS FBLL1 FBLN2 FBLN7 FBN1 FBN2 FBP1 FBXO27 FBXO32 FCER1G FCGR1A FCGR2A FCGR2B FCGR3A FCRLB FERMT2 FERMT3 FGF7 FGFBP1 FGFR3 FGL2 FHL1 FIBIN FILIP1L FKBP10 FKBP5 FLNA FLNC FMN1 FMNL1 FMO1 FMOD FN1 FNDC1 FOLR1 FOLR2 FOSL1 FOXA1 FOXD1 FOXD4 FOXJ1 FOXL1 FOXO6 FOXQ1 FPR1 FPR2 FPR3 FREM1 FREM2 FSCN1 FSTL3 FSTL4 FXYD3 FXYD4 FXYD5 FXYD6 FYB1 G0S2 GAB3 GABRP GAL GALNT10 GALNT15 GALNT17 GALNT5 GAREM1 GAS1 GAS6 GAS7 GASK1A GATA3 GATA6 GBP1 GBP5 GBP6 GCNT1 GCNT2 GCNT4 GDA GDF15 GDF7 GDPD2 GDPD3 GEM GFI1 GFOD1 GFPT2 GGT5 GGT6 GGTA1 GIPR GJB2 GLIPR1 GLIPR2 GLIS2 GLT8D2 GNB4 GNG2 GNG4 GNGT2 GNLY GOLGA8A GOLT1A GPAT3 GPC3 GPC6 GPD1L GPR132 GPR15LG GPR160 GPR171 GPR176 GPR183 GPR19 GPR34 GPR37 GPR65 GPR68 GPR84 GPRC5C GPRIN1 GPX2 GPX8 GREM1 GRHL3 GRP GSDMB GSDMC GSTA1 GSTM1 GSTM2 GSTM3 GSTM4 GTSF1 GUCA2A GUCY1A1 GULP1 GXYLT2 GYPC GZMA GZMB GZMH H2BC17 HACD1 HAPLN3 HAS3 HAVCR1 HAVCR2 HCK HCST HEG1 HEPH HEPHL1 HERC5 HES1 HES2 HHIPL1 HIC1 HID1 HIVEP3 HK3 HLA-B HLA-DMB HLA-DOA HLA-DOB HLA-DPA1 HLA-DPB1 HLA-DQA1 HLA-DQA2 HLA-DQB1 HLA-DQB2 HLA-DRA HLA-DRB1 HLA-DRB5 HLA-F HMGA2 HMGCS2 HNF1B HOXB3 HOXD11 HOXD13 HPGD HPSE HRH2 HS3ST3A1 HS3ST3B1 HS3ST6 HS6ST2 HS6ST3 HSD17B2 HSF2BP HSPB7 HTR1D HTRA1 HTRA3 HYCC1 IBSP ICA1 ICAM1 ICAM5 ICOS ID1 IDH1 IDO1 IFFO1 IFI16 IFI27 IFI44 IFI44L IFI6 IFIH1 IFIT1 IFIT2 IFIT3 IFITM1 IFITM3 IGDCC3 IGF2BP2 IGF2BP3 IGFBP5 IGFBP6 IGFL2 IGSF21 IGSF6 IHH IKZF1 IL10RA IL11 IL12RB1 IL12RB2 IL13RA2 IL15 IL15RA IL16 IL1R2 IL1RAP IL20RB IL21R IL24 IL27RA IL2RA IL2RB IL2RG IL32 IL36RN IL4I1 IL6 IL7R ILDR1 INA INHBA IQANK1 IQCN IQGAP2 IRAG2 IRF8 ISG20 ISLR ISYNA1 ITGA11 ITGA2 ITGA4 ITGA5 ITGAL ITGAM ITGAX ITGB2 ITGB3 ITGBL1 ITIH2 ITLN1 ITPKA ITPRIPL1 IVL JAM3 JAZF1 JCAD JPH2 KANK4 KATNAL1 KCNE4 KCNK13 KCNMB1 KCP KCTD14 KHDC1 KIAA1755 KIF12 KIFC2 KIR2DL4 KIRREL1 KLF12 KLF15 KLF5 KLHDC7A KLHDC7B KLHL13 KLHL31 KLHL5 KLK10 KLK5 KLK6 KLK7 KLK8 KLRB1 KREMEN2 KRT1 KRT12 KRT13 KRT14 KRT16 KRT19 KRT20 KRT5 KRT6A KRT6B KRT6C KRT7 KRT75 KRT81 KRT9 KRTAP5-10 KRTAP5-8 KRTAP5-9 KRTCAP3 KSR2 L1CAM LAG3 LAIR1 LAMA1 LAMA3 LAMA4 LAMC2 LAMP5 LAPTM5 LAT2 LAYN LCP1 LCP2 LEAP2 LEMD1 LGALS1 LGALS4 LGI2 LILRA5 LILRA6 LILRB1 LILRB2 LILRB3 LILRB4 LILRB5 LIPE LLGL2 LMCD1 LMOD1 LOC102724971 LOX LOXL2 LRATD1 LRFN2 LRIG1 LRRC15 LRRC25 LRRC39 LST1 LTBP2 LTF LUM LY6E LY86 LY96 LYN LYPD6 LYPD6B LYVE1 LYZ MAF MAFB MAGIX MAL MAL2 MALL MAMDC2 MAMLD1 MAOA MAOB MAP1A MAP1B MAP3K20 MAP7D3 MAPK12 MARCHF4 MARCO MARVELD1 MCF2L MCOLN2 MCOLN3 MCUB MDGA1 MECOM MEDAG MELTF MFAP3L MFAP5 MFGE8 MICAL2 MICB MILR1 MMD MMP1 MMP11 MMP12 MMP13 MMP2 MMP3 MMP7 MMP9 MN1 MNDA MOB3B MOGAT2 MPEG1 MPP1 MPPED2 MRC1 MRC2 MRGPRF MS4A4A MS4A6A MSC MSLN MSMB MSN MSR1 MSRB3 MSX2 MT-ND5 MT1A MT1E MT1G MT1H MT1M MT1X MT2A MTUS2 MUC16 MUC20 MXRA5 MXRA8 MYADM MYBL1 MYC MYCL MYCN MYEOV MYL9 MYLIP MYLK MYO1B MYO1F MYO1G MYT1 MZB1 NADSYN1 NALF2 NCAM1 NCF1 NCF2 NCKAP1L NCOR2 NDRG2 NECTIN4 NEK6 NEXN NFAM1 NFE2 NGFR NHERF4 NIBAN1 NID1 NID2 NIPAL1 NKG7 NLRC5 NLRP3 NMNAT2 NNMT NOD2 NOG NPBWR1 NPIPB15 NPPC NR3C1 NRP1 NRP2 NRXN3 NSG1 NT5E NTN1 NUAK2 NXN NXPH3 OASL ODAM ODAPH OGFRL1 OLFML2A OLFML2B OLFML3 OLR1 OPN3 OR13A1 OR2I1 OSCAR OSM OSMR OSR2 OVGP1 OXCT1 OXCT2 OXGR1 P2RX1 P2RY13 P2RY6 P4HA3 PACRG PADI3 PAEP PAGE2B PALLD PALM2AKAP2 PALM3 PAPSS2 PARVB PARVG PCDH7 PCDHB16 PCOLCE2 PCP2 PCP4L1 PCSK9 PDCD1 PDCD1LG2 PDE4B PDGFC PDGFRB PDLIM3 PDLIM4 PDLIM7 PDPN PDZK1IP1 PGCKA1 PGLYRP3 PHF19 PHGR1 PHYHIP PI15 PI3 PID1 PIK3AP1 PIK3C2B PIK3CD PIK3CG PIK3R5 PIK3R6 PILRA PKDCC PKIA PLA2G2F PLA2G4C PLA2G4F PLA2G7 PLAAT2 PLAAT4 PLAAT5 PLAC8 PLAU PLAUR PLCL2 PLEK PLEKHA4 PLEKHA6 PLEKHG6 PLEKHH1 PLIN5 PLK2 PLN PLPP4 PLS1 PM20D1 PMEPA1 PNCK PNMA8A PNMT PODNL1 PODXL2 POF1B POPDC1 POPDC3 POSTN POU2AF3 POU3F1 POU5F1 PPARG PPFIBP2 PPM1H PPM1J PPM1N PPP1R14C PPP1R14D PPP1R18 PPP1R1B PPP1R3C PPP1R9A PRDM8 PRELID3A PRF1 PRICKLE1 PRKCB PRKCQ PRNP PRR15 PRR15L PRR16 PRR36 PRRX1 PRRX2 PRSS12 PRSS23 PRUNE2 PRXL2A PRXL2C PSCA PSD2 PSMB9 PTAFR PTCHD1 PTGDR2 PTGER2 PTGIS PTGS1 PTHLH PTK6 PTPN22 PTPN7 PTPRC PTPRR PTTG2 PTX3 PVALB PXDN RAB15 RAB25 RAB31 RAB3IL1 RAB7B RAC2 RADX RAET1E RALGAPA2 RALGPS1 RAMP1 RAP1GAP RAPGEFL1 RARRES2 RASA3 RASEF RASGEF1B RASGRP1 RASSF4 RASSF6 RASSF8 RASSF9 RBBP8NL RBP1 RBPMS2 RCN3 RCSD1 REEP6 RETN RFLNA RGL3 RGS1 RGS11 RGS17 RGS2 RGS20 RGS4 RHBG RHCG RHOD RHOH RHOU RHPN1 RIGI RNASE2 RNASE6 RNF128 RNF186 RNF223 ROR2 RPRM RRAD RRAS RSAD2 RSPO3 RUNDC3A RUNX3 S100A10 S100A5 S100A7 S100A7A S100A8 S100A9 S100B S100P SAA1 SAA2 SACK1A SACK1C SACS SAMD10 SAMD12 SAMD9 SAMD9L SAMHD1 SAMSN1 SASH3 SAXO5 SBK1 SCARF2 SCD5 SCEL SCG2 SCML2 SCN5A SCNN1B SCNN1G SCO2 SCUBE2 SDR16C5 SEC14L2 SECTM1 SELENOM SELPLG SEMA3A SEMA3F SEMA5A SEMA6A SERPINA1 SERPINB1 SERPINB13 SERPINB2 SERPINB3 SERPINB4 SERPINB7 SERPINB9 SERPINE1 SERPINE2 SERPINF1 SERPING1 SFRP1 SFRP2 SFRP4 SGCD SGCE SGK2 SGMS2 SGSM1 SH2D5 SH3BGRL2 SH3GL3 SH3RF2 SHH SHISAL1 SHROOM1 SIDT1 SIGLEC1 SIGLEC10 SIGLEC15 SIGLEC7 SIGLEC9 SIRPA SIRPB2 SIT1 SLA SLA2 SLAMF1 SLAMF6 SLAMF8 SLC11A1 SLC14A1 SLC15A3 SLC16A1 SLC16A2 SLC22A3 SLC23A3 SLC24A3 SLC27A2 SLC2A12 SLC2A3 SLC2A5 SLC30A2 SLC30A4 SLC38A5 SLC39A14 SLC43A3 SLC44A3 SLC44A4 SLC5A7 SLC6A14 SLC6A9 SLC7A4 SLC7A7 SLC7A9 SLC9A2 SLC9A4 SLC9B2 SLCO1B3 SLCO2B1 SLFN11 SLIT2 SLITRK6 SLPI SLURP1 SMIM22 SMIM3 SMTNL1 SNAI1 SNAI2 SNAP91 SNCG SNX20 SNX31 SOCS1 SOD3 SORCS2 SORL1 SOX9 SP140 SPAG17 SPAG4 SPARC SPECC1 SPEG SPHK1 SPI1 SPINK1 SPINK4 SPINK6 SPIRE2 SPMIP8 SPN SPOCK1 SPON2 SPP1 SPRR1A SPRR2A SPRR2D SPRR2E SPRR2G SPRR3 SPTSSB SRCIN1 SRGN SRMS SRPX SRRM5 SSC5D SSH3 SST ST3GAL5 ST3GAL6 ST6GALNAC5 STAB1 STAT1 STEAP1B STEAP4 STING1 STK32A STMN3 STX11 STX2 SUGCT SULF1 SULF2 SULT2A1 SUSD3 SUSD4 SYDE1 SYNC SYNDIG1 SYNM SYT12 SYT8 SYTL1 SYTL5 TAC3 TAGAP TAGLN TAP1 TAP2 TASL TBC1D30 TBC1D3L TBX1 TBX2 TBX3 TBXAS1 TCF7L1 TEAD4 TEKT5 TENM2 TENM3 TENT5B TESC TFEC TFF1 TFF2 TFPI2 TGFB1I1 TGFB2 TGFB3 TGFBI TGM1 TGM2 TH THBS1 THBS2 THEM6 THEMIS2 THRB THY1 TIGIT TIMP1 TIMP2 TIPE2 TIPE3 TJP3 TLE2 TLL1 TLR1 TLR2 TLR6 TLR7 TLR8 TLX1 TM4SF1 TM4SF19 TM7SF2 TMC4 TMC7 TMCC3 TMEM131L TMEM145 TMEM150B TMEM158 TMEM163 TMEM176A TMEM176B TMEM178A TMEM178B TMEM184A TMEM200B TMEM45A TMEM45B TMEM52B TMEM97 TMIGD3 TMOD1 TMPRSS2 TMPRSS4 TMSB10 TMT1A TNC TNF TNFAIP2 TNFAIP3 TNFAIP6 TNFRSF12A TNFRSF18 TNFRSF1B TNFSF13B TNFSF4 TNNC1 TNNI2 TNNT1 TNNT3 TOB1 TOX TOX2 TOX3 TP63 TPM1 TPM2 TPSAB1 TPSB2 TRAK1 TRAPPC6A TREM1 TREM2 TRIM22 TRIM31 TRIM47 TRPS1 TRPV2 TRPV3 TSHZ3 TSNAXIP1 TSPAN12 TSPAN2 TSPAN4 TSPAN6 TSPAN8 TTC6 TUBA1A TUBB2A TUBB6 TWIST1 TWIST2 TYMP TYROBP UBE2E2 UCHL1 UGT1A1 UGT1A10 UGT2B15 UGT2B7 UPK1A UPK1B UPK2 UPK3A UPK3B VASN VCAM1 VCAN VEGFC VGLL1 VIM VIPR1 VMO1 VNN2 VSIG2 VSIG4 VSNL1 VSTM2L VWA5B1 WARS1 WAS WFDC13 WFIKKN1 WIPF1 WIPF3 WNT11 WNT5B WSCD2 XCL2 XG ZBED2 ZBP1 ZBTB7C ZEB2 ZFPM2 ZNF114 ZNF223 ZNF334 ZNF365 ZNF440 ZNF469 ZNF471 ZNF486 ZNF521 ZNF552 ZNF66 ZNF683 ZNF711 ZNF737 ZNF888 ZP1 ZSCAN4

Column: Table_2.xlsx-OS-DEGs-Gene_Symbol
Genes (261): ACP6 ACSM6 ACTA2 ACTN1 ADAMTS12 ADAMTS15 ADAMTS16 ADAMTSL4 ADCY7 AHNAK2 ALDH1L2 AMOTL1 AMY2B ANPEP ANXA2 ANXA6 APLP1 ARHGAP24 ARHGEF25 ARSI ATP1A4 B4GALNT1 BAG2 BCHE BEND6 BGN BHLHE41 BOC C2orf66 C8orf88 CACNA1I CACNA2D1 CALD1 CASQ1 CASQ2 CATSPER2 CATSPERB CAV1 CAVIN1 CCDC8 CCDC80 CCN2 CD109 CD248 CDH11 CDK6 CFL2 CHST15 CLIC4 CMKLR2 CNTN1 COL1A1 COL1A2 COL3A1 COL5A1 COL5A2 COL5A3 COL6A1 COL6A2 COL6A3 COL8A1 COLQ COMP COPZ2 CORO1C CPA3 CPED1 CPXM2 CRB3 CRISPLD2 CRYAB CSPG4 CST4 CTHRC1 CTSE CTSV CYP26B1 CYP2C8 DCBLD2 DEGS1 DIAPH3 DNAJB5 DPYSL3 DSC2 DYSF EDNRA EFEMP1 EHD2 EHF ELOVL4 EMP3 ENGASE EVC EVC2 F2RL2 FABP6 FAM20C FBN1 FBP1 FERMT2 FILIP1L FKBP5 FLNA FLNC FN1 FOXD4 FXYD3 FXYD6 GALNT15 GAS7 GDA GFPT2 GOLGA8A GOLT1A GPAT3 GPRIN1 GSTM1 GULP1 GXYLT2 HEG1 HES1 HES2 HHIPL1 HNF1B HOXB3 HS3ST3B1 HSD17B2 HSPB7 HTRA1 HYCC1 IGFL2 ISLR ITGA5 JAM3 KATNAL1 KCNE4 KIRREL1 KRT1 KRTAP5-10 LGALS1 LOX LRFN2 LRIG1 MAGIX MAOB MAP3K20 MAPK12 MFAP5 MMP9 MN1 MSRB3 MT1A MT1X MYADM MYC NADSYN1 NCAM1 NFE2 NGFR NIBAN1 NID1 NID2 NRP2 NXPH3 OLFML2A OSR2 OVGP1 P4HA3 PALLD PAPSS2 PCOLCE2 PCP2 PCSK9 PDGFC PDGFRB PGCKA1 PLA2G2F PLIN5 PMEPA1 POU5F1 PRR16 PTGIS PTPRR PXDN RAB3IL1 RBP1 RCN3 RGS2 S100A10 SACS SAMD12 SCARF2 SCEL SCG2 SERPINB7 SERPINE2 SERPINF1 SFRP2 SGCD SH3GL3 SIDT1 SIGLEC15 SLC16A1 SLC23A3 SLC24A3 SLC27A2 SLC2A3 SLC30A4 SLC39A14 SLC6A9 SLC7A9 SLC9B2 SLFN11 SLIT2 SMIM3 SNAI1 SORCS2 SPAG4 SPARC SPHK1 SPINK1 SPRR2A SPRR2D SRPX ST3GAL5 ST3GAL6 STMN3 SULF2 SYDE1 SYNC TBX1 TCF7L1 TEAD4 TENM3 TGFB1I1 TGFB3 TGFBI THY1 TIMP2 TIPE3 TLL1 TMEM158 TMOD1 TNC TNFAIP2 TNFAIP6 TOX3 TPM1 TPSAB1 TRPS1 TSPAN8 TUBA1A TUBB2A TWIST1 UCHL1 VIM WFIKKN1 WNT11 ZNF469 ZNF521 ZNF683

Column: Table_5.xlsx-ICGs-BTN2A2
Caption: previous studies (7, 17, 24). The primer sequences for qRT-PCR analysis were listed in **Table S3**  Click here for additional data file
Genes (61): ADORA2A BTLA BTN2A1 BTN3A1 BTNL9 CD160 CD226 CD27 CD274 CD276 CD28 CD40 CD40LG CD47 CD70 CD80 CD86 CD96 CEACAM1 CTLA4 HAVCR2 HLA-A HLA-B HLA-C HLA-DMA HLA-DMB HLA-DOA HLA-DOB HLA-DPA1 HLA-DPB1 HLA-DQA1 HLA-DQB1 HLA-DRA HLA-DRB1 HLA-DRB5 HLA-E HLA-F HLA-G ICOS ICOSLG IDO1 KIR2DL1 KIR2DL3 KIR2DL4 KIR2DS4 KIR3DL1 KIR3DL2 LAG3 LGALS9 PDCD1 PDCD1LG2 PVR SIRPA TDO2 TIGIT TNFRSF14 TNFRSF18 TNFRSF4 TNFRSF9 TNFSF14 TNFSF18

Column: Table_5.xlsx-CRGs-AKR1C1
Caption: previous studies (7, 17, 24). The primer sequences for qRT-PCR analysis were listed in **Table S3**  Click here for additional data file
Genes (6): EGFR EZH2 HOXA9 MGMT SOX2 TBX5
